Paper: PMC8553725
Source: Rummagene, which extracts columns of genes from supplementary tables. Genes are given as human symbols even where the study used another organism, and not in the table's order.

Column: 12015_2021_Article_10179.nxml--Gene
Caption: using Platinum SYBR Green qPCR Supermix-UDG (Thermofisher). Primer sequences can be found in Table **1**  RT-qPCR primer sequencesOCT4PAX6NESTINTUBB3SOX9NFI-ANFI-BCD44S100BGFAPALDH1L1
Genes (10): NFIA, PAX6, SOX9, TUBB3, S100B, GFAP, NFIB, ALDH1L1, POU5F1, CD44
